Paper: PMC4013162 (part 1 of 3)
Source: Rummagene, which extracts columns of genes from supplementary tables. Genes are given as human symbols even where the study used another organism, and not in the table's order.

Column: cc-13-1115-s01.xls-Suppl_Tab1_1-Unnamed_1
Genes (12): NASP, ARID1A, ASF1B, SESN2, ANAPC11, ACIN1, RAD54L, NUF2, GADD45A, CDC7, CDC42, KDM1A

Column: cc-13-1115-s01.xls-Suppl_Tab1_1-Unnamed_2
Genes (14): PRKAA2, NUF2, ASF1B, AURKB, ANLN, GADD45A, RAD54L, CENPF, NASP, CDC7, HMGN2, SESN2, DTL, CKS1B

Column: cc-13-1115-s01.xls-Suppl_Tab1_1-Unnamed_3
Genes (17): KNL1, ITGB3BP, NEK2, CDC7, ARL8B, DTL, GADD45A, CENPF, ARID1A, RERE, POGZ, BAZ2A, PRKAA2, RAD54L, RPA2, IFI16, CKS1B

Column: cc-13-1115-s01.xls-Suppl_Tab1_1-Unnamed_4
Genes (19): UHMK1, POGZ, BIRC5, DTL, EXO1, RPA2, CDCA5, CENPF, PRKAA2, NEK2, GADD45A, NASP, CKS1B, NUF2, ZWINT, ITGB3BP, ARPP19, CDC7, ORC1

Column: cc-13-1115-s01.xls-Suppl_Tab1_1-Unnamed_5
Genes (19): EXO1, DTL, CENPF, UCHL5, SUV39H2, CDK1, NUF2, RPA2, INCENP, ZWINT, STMN1, IQGAP3, GADD45A, CDC7, RAD54L, SDCCAG8, ASPM, BUB1, CLSPN

Column: cc-13-1115-s01.xls-Suppl_Tab1_1-Unnamed_6
Genes (23): H2AC25, TGFB2, ORC1, ITGB3BP, MMS19, RPA2, ZWINT, MCM10, SMARCC2, SDCCAG8, CDC7, CLSPN, E2F2, CENPH, KNL1, NEK2, USP21, CKS1B, CDCA5, CENPF, NUP37, CBX5, AURKB

Column: cc-13-1115-s01.xls-Suppl_Tab1_1-Unnamed_7
Genes (22): TXNIP, EXO1, BAZ2A, NUP37, POGZ, REC8, UHMK1, SUV39H2, E2F2, CDK1, NCAPD3, KNL1, CBX1, CLSPN, ORC1, MCM10, BIRC5, CDC73, RPA2, CENPK, INCENP, UCHL5

Column: cc-13-1115-s01.xls-Suppl_Tab1_1-Unnamed_8
Genes (26): NCAPD3, DTL, SDCCAG8, UCHL5, UBE2T, CUL5, CDK1, BUB1, MCM10, ORC1, CENPQ, CEP55, RPA2, NCAPD2, CKS1B, STMN1, TP53BP1, KNL1, SMYD2, NOTCH2, NEK2, CBX3, ASPM, NUF2, NR1H3, CDCA5

Column: cc-13-1115-s01.xls-Suppl_Tab1_1-Unnamed_9
Genes (23): NUP37, E2F2, CENPF, RPA2, CHAF1A, TFAM, UHMK1, CDCA5, UBE2T, PLK1, NCAPD3, INCENP, NEK2, IQGAP3, PARP1, CLSPN, KNL1, TP53BP1, INO80, ILK, MCM10, ZWINT, CBX5

Column: cc-13-1115-s01.xls-Suppl_Tab1_1-Unnamed_10
Genes (24): CDK1, PARP1, NUF2, CCNA1, TGFB2, PPT1, DCLRE1A, RERE, STMN1, NDEL1, CHD1, CDKN1B, USP47, CCNB1, HMGB1, OIP5, DNA2, NCAPD2, PLK1, NEK2, RAD9A, CDCA5, NUP37, ORC1

Column: cc-13-1115-s01.xls-Suppl_Tab1_1-Unnamed_11
Genes (26): USP28, MMS19, E2F2, EXO1, CDK1, PPP2R5B, RPA2, CHD3, SKA2, NDEL1, NUP37, CCNB1, NCAPD3, CDC73, BIRC5, MCM10, RAD9A, UBC, ITGB3BP, CCNB1IP1, REC8, SOX9, INCENP, ZWINT, CEP55, ORC1

Column: cc-13-1115-s01.xls-Suppl_Tab1_1-Unnamed_12
Genes (24): POLE, AURKB, SMARCA4, SDCCAG8, DNA2, ING4, REC8, ZWINT, KNL1, SKA2, DCLRE1A, RAD9A, CDCA5, CCNB2, ID3, SPC24, CDK1, POGZ, HMGA2, ORC1, USP47, CDKN1B, CDK18, ITGB3BP

Column: cc-13-1115-s01.xls-Suppl_Tab1_1-Unnamed_13
Genes (28): ITGB3BP, DCLRE1A, OIP5, CCNE1, PPP2R5B, CENPE, CCNA1, E2F2, RAN, RPA2, BUB1, UBC, DNA2, G3BP1, NCAPD3, CENPF, IQGAP3, CUL5, UCHL5, SKA2, TP53BP1, RECQL, MMS19, DLGAP5, SPC24, SATB2, POGZ, USP47

Column: cc-13-1115-s01.xls-Suppl_Tab1_1-Unnamed_14
Genes (29): SESN3, CCNE2, CLSPN, PSMC6, PLK1, BUB1, ASPM, POLE, KNL1, CUL5, TP53BP1, NEK2, NCAPD2, CENPF, H1-0, MIS18A, SPC24, POGZ, INCENP, TFDP1, RAD9A, CBX5, UBE2T, KMT5C, TGFB2, CLASP1, GTF2H1, STMN1, DCLRE1A

Column: cc-13-1115-s01.xls-Suppl_Tab1_1-Unnamed_15
Genes (27): SPC25, ORC1, PSMC6, CCNF, BUB1, HMGA2, SPC24, NUSAP1, CDCA5, EXO1, TIMELESS, IQGAP3, NDEL1, H2AZ2, RPA2, POLE2, PSMC1, NEK2, USP47, SMARCC1, H2AC25, BTG4, CLASP1, DDB2, PARP1, PLK1, CENPH

Column: cc-13-1115-s01.xls-Suppl_Tab1_1-Unnamed_16
Genes (29): CCNG1, RAD9A, CENPK, ETS1, CLASP1, CENPH, H2AZ1, CDKN1B, NDEL1, NOTCH2, ASPM, SDCCAG8, MCM10, INO80, SPC25, BAZ2A, ORC1, PSME2, GTF2H1, NCAPD3, BUB1, DUT, CDKN3, CHORDC1, AURKB, ORC2, RAN, SUV39H2, H2AC25

Column: cc-13-1115-s01.xls-Suppl_Tab1_1-Unnamed_17
Genes (28): E2F2, ITGB3BP, TIMELESS, USP28, CDC25A, UBC, CDCA5, CENPQ, KNL1, ORC2, MCM10, CDKN1B, PSMC1, CHTF18, P3H4, TOX4, CENPK, DSN1, CLASP1, CDK1, SPC25, NEK2, DDB2, CIAO2A, PTGS2, BIRC5, NCAPD2, H1-3

Column: cc-13-1115-s01.xls-Suppl_Tab1_1-Unnamed_18
Genes (29): AURKB, POLE, CEP55, PRKAB1, NDEL1, CHRAC1, MCM10, CDKN1B, NUP37, STMN1, NR3C1, CCNB2, SKA2, ORC6, RANGAP1, SPC25, CDC42, ZWINT, H2AC6, PSME2, NEK2, DSN1, TFAM, USP28, MAPRE1, NOTCH2, RAD9A, INO80, HMGA2

Column: cc-13-1115-s01.xls-Suppl_Tab1_1-Unnamed_19
Genes (27): DSN1, H2AC11, CDCA5, RAN, ORC2, OIP5, GINS2, CDC7, KMT5C, PSMA4, RANGAP1, POGZ, BIRC5, DNA2, CBX1, RAD51AP1, CCNA1, CITED2, CDK1, ZWINT, RPA2, ING4, SGO1, CENPQ, POLE2, TIMELESS, MCM10

Column: cc-13-1115-s01.xls-Suppl_Tab1_1-Unnamed_20
Genes (25): TP53, IQGAP3, MYB, CLASP1, REC8, CDCA5, DDIT3, CENPE, SPC24, CDK1, PSMA4, UBC, SKA2, DSN1, CEP55, NT5M, SGO1, PLK1, DNA2, CLSPN, ATP23, TIMELESS, USP28, RANGAP1, TFDP1

Column: cc-13-1115-s01.xls-Suppl_Tab1_1-Unnamed_21
Genes (25): DLGAP5, ASPM, NCAPD3, DCLRE1A, TNFAIP1, ZWINT, CENPE, RAD51AP1, CDKN3, RANGAP1, ORC6, PSMC6, ORC1, TDG, CDK1, TAOK2, DAXX, PCGF2, H2BC5, MMS19, MAD2L1, SGO1, HDAC2, NUP37, NCAPH

Column: cc-13-1115-s01.xls-Suppl_Tab1_1-Unnamed_22
Genes (29): KNL1, ORC6, SGO1, KMT5C, H2BC11, CDKN1B, THBS1, CCNB1, STAG1, MAD2L1, ITGB3BP, UNG, NEK2, CCNA1, CBX1, DCLRE1A, INCENP, CDK6, DNMT3A, PKMYT1, SPC25, NCAPD2, PHB1, CDKN3, DNA2, BUB1, CBX3, ILK, PSMC1

Column: cc-13-1115-s01.xls-Suppl_Tab1_1-Unnamed_23
Genes (25): H2BC17, NOTCH2, PSME2, CENPH, DSN1, CENPE, CCNB1, MAP2K1, ATP23, ESCO1, PSMB6, HMGA2, CHRAC1, CUL5, NUSAP1, MCM10, REC8, CLASP1, CHAF1A, MKI67, GTF2H3, USP47, PSMC1, DCLRE1A, SPC24

Column: cc-13-1115-s01.xls-Suppl_Tab1_1-Unnamed_24
Genes (28): UHRF1, CENPF, CDCA5, BIRC5, SMARCA1, SPC25, H2AC25, RPS6KB1, CCNB1IP1, GTF2H1, CDK1, CENPK, SWAP70, PSME2, ING4, DLGAP5, POGZ, NFIX, DNMT3A, EIF3E, CCNB2, MAD2L1, ARL8B, INCENP, CENPH, PARPBP, RECQL, SMAD3

Column: cc-13-1115-s01.xls-Suppl_Tab1_1-Unnamed_25
Genes (26): MLH1, MADD, NUP43, ORC2, POLE2, CENPH, CENPK, SMARCC2, KNL1, PLK1, MAP2K1, TDG, CCNE1, ESCO1, SMARCA4, HMGB1, CCNB1, CUL5, DLGAP5, BUB1, CEP55, UBE2N, NCAPD3, IQGAP3, USP47, ANAPC11

Column: cc-13-1115-s01.xls-Suppl_Tab1_1-Unnamed_26
Genes (26): ASPM, PPP2R5B, ASF1B, KNL1, RPS27A, RBMS1, NUSAP1, ANAPC11, CENPH, HMGB2, NCAPD2, KIF23, UBC, CDCA5, CEP55, BAZ2A, CCNB2, DSN1, TP53, SGO1, GTF2H1, NUP43, CLASP1, UNG, EXOSC5, ZWINT

Column: cc-13-1115-s01.xls-Suppl_Tab1_1-Unnamed_27
Genes (24): RANGAP1, DNA2, POLE, NEK2, ORC2, TP53, RAD9A, INO80, CCNB2, STAG1, NCAPD3, FANCD2, NUSAP1, CDKN1B, DDB2, CDC27, GTF2H3, UBE2N, CKS1B, CENPK, SPC25, ACVR1, PSMA4, JUND

Column: cc-13-1115-s01.xls-Suppl_Tab1_1-Unnamed_28
Genes (25): RPS27A, ITGB3BP, EXOSC5, CENPE, FANCD2, OIP5, H1-0, ORC2, DCLRE1A, SMAD6, ARPP19, CKS2, GINS1, CENPQ, HMGA2, CDC27, MCM10, NUP43, CCNB2, CUL5, ING4, POLE, HMGB1, RAD9A, NCAPD2

Column: cc-13-1115-s01.xls-Suppl_Tab1_1-Unnamed_29
Genes (26): MLH1, NUP43, SUV39H2, BUB1, E2F1, CDCA5, RECQL, DNMT3A, CLASP1, DSN1, CDC45, TRIM21, PSMA4, CBX3, H2AZ2, MAP2K1, REC8, MAD2L1, RAN, ERN1, MCM4, ARPP19, ILK, CDKN1B, PLK1, POLE2

Column: cc-13-1115-s01.xls-Suppl_Tab1_1-Unnamed_30
Genes (22): CDC45, SMARCA4, CDK1, DCLRE1A, ORC6, TIMELESS, CCNB1IP1, MIS18A, XRCC3, HMGA2, INO80, POLQ, USP28, MCM7, ORC2, KIF23, INCENP, FBXW7, CCNF, H2AZ1, BAD, SGO1

Column: cc-13-1115-s01.xls-Suppl_Tab1_1-Unnamed_31
Genes (23): FANCI, RANGAP1, CDCA5, TEP1, CCNB1, HDAC2, H1-0, CENPE, RAN, PLK1, MIS18A, MCM2, CCNF, CEP55, INO80, PKMYT1, PPP1R15A, NUP37, NCAPD3, CDC45, CUL5, DDIT3, DIXDC1

Column: cc-13-1115-s01.xls-Suppl_Tab1_1-Unnamed_32
Genes (22): INO80, FOSL1, NCAPD2, CDC25A, UBE2N, OIP5, ACIN1, HDAC3, MCM2, RAD51AP1, ZWINT, PKMYT1, CDCA5, DSN1, CENPH, GINS2, UBC, CGREF1, PLK1, TIMELESS, MAD2L1, SGO1

Column: cc-13-1115-s01.xls-Suppl_Tab1_1-Unnamed_33
Genes (24): TP63, SESN3, PPM1G, PTTG1, STAG1, NDEL1, POLE, NCAPD2, ARPP19, CAMK2D, H1-3, NCAPD3, DNA2, SACK1D, UBC, MPHOSPH6, EGF, PSMB6, TAOK2, CHORDC1, NUP37, TINF2, HMGB2, TP53BP1

Column: cc-13-1115-s01.xls-Suppl_Tab1_1-Unnamed_34
Genes (25): ORC6, BUB1, HMGA2, NDEL1, NCAPG2, SESN3, SKP2, H2AC6, PRC1, DCLRE1A, CCNB1, NOAZFP, ATF7IP, MBIP, RAD50, RPS6KB1, XPC, UBC, NUP43, CCNA1, BTG4, POLE, WDR82, FANCA, BIRC5

Column: cc-13-1115-s01.xls-Suppl_Tab1_1-Unnamed_35
Genes (24): ATP23, CCNB1, ANAPC11, POLE, WRNIP1, CCNF, CENPH, POLE2, MBD4, HMGB1, CDC25A, TFDP1, MKI67, INCENP, BTG3, H2AC11, BTG4, CENPE, PKMYT1, NCAPD3, NCAPH, NEK6, BIRC5, EME1

Column: cc-13-1115-s01.xls-Suppl_Tab1_1-Unnamed_36
Genes (23): REC8, AURKB, MAD2L1, CCNA1, PLK1, USP28, DLGAP5, POLH, ID4, PSMC6, ILK, USP9X, STAG1, NCAPH2, NCAPD2, INO80, XRCC4, DLG1, ANAPC11, TDG, PSMB6, CDC45, TP53

Column: cc-13-1115-s01.xls-Suppl_Tab1_1-Unnamed_37
Genes (23): CCNB1, NUSAP1, PKMYT1, TFDP1, PSMC1, UNG, PSMC6, SOX9, DNM2, CDC27, REST, CDKN1B, AURKB, GAS2L1, CDKN1A, CENPK, H2BC5, DBF4, KIF20A, RPS6KA5, INCENP, ETS1, MAD2L1

Column: cc-13-1115-s01.xls-Suppl_Tab1_1-Unnamed_38
Genes (24): CUL5, MPHOSPH6, H2AZ1, CCNB1, BIRC5, HMGA2, SKA2, NUP43, KNL1, OIP5, PIM1, CDKN1B, CDKN3, KIF23, PSME2, GTF2H3, CDC27, CHAF1A, SGSM3, CENPH, CCNE1, RPA3, H2BC11, REC8

Column: cc-13-1115-s01.xls-Suppl_Tab1_1-Unnamed_39
Genes (23): PSMC1, RAN, H2BC17, DLG1, ANAPC11, PRKAB1, POLD2, UBE2B, PIF1, DBF4, PSMC6, NUSAP1, RPS27A, CBX3, POLE2, CENPK, FANCA, TXNL4A, SKA2, UHRF1, CCNG1, KLHL9, DIXDC1

Column: cc-13-1115-s01.xls-Suppl_Tab1_1-Unnamed_40
Genes (23): FGFR3, CENPQ, TXNL4A, SOX4, H2AC25, CDKN3, INO80, TP53, ING4, RFC2, SPC24, CLASP1, NOL6, XRCC3, RAN, CDCA5, RPS27A, PSME2, POT1, MAD2L1, RPA3, HDAC3, NDEL1

Column: cc-13-1115-s01.xls-Suppl_Tab1_1-Unnamed_41
Genes (23): SESN3, PSMA4, BIRC5, MAPRE1, MAD2L1, MAPRE3, ACVR1, H2AC6, CDKN1A, INHBA, SPC24, POLE2, APLF, ING4, PSMC1, HMG20B, OIP5, MCM7, RAD50, DAXX, RECQL, TIMELESS, CDC27

Column: cc-13-1115-s01.xls-Suppl_Tab1_1-Unnamed_42
Genes (22): POT1, ORC2, DBF4, RACGAP1, HPGD, DDIT3, PRMT7, SMARCA4, AEN, EML4, MAPRE3, H2BC5, MCM7, NUP43, RAD54B, DLGAP5, BAZ2A, CCNB1IP1, FANCL, BTG4, HMGA2, ANAPC11

Column: cc-13-1115-s01.xls-Suppl_Tab1_1-Unnamed_43
Genes (22): FANCI, EML4, CBX3, HMGB1, TIMELESS, NCAPH, PSME2, RINT1, TUBA4A, MCM4, MIS18A, INSR, UBC, HMGN4, AURKB, CHD3, NCAPD3, RECQL, UBE2N, SUMO1, KNL1, HDAC3

Column: cc-13-1115-s01.xls-Suppl_Tab1_1-Unnamed_44
Genes (23): NCAPD2, GMNN, SOX9, TONSL, RPS27A, NUSAP1, INO80, HMGB2, UBC, GINS1, POLE2, RPA3, MYH10, NCAPH, H2AC11, CCNE2, DDIT3, TNKS, CCNA1, P3H4, RECQL4, BUB1, FANCD2

Column: cc-13-1115-s01.xls-Suppl_Tab1_1-Unnamed_45
Genes (22): PHF8, TP53BP1, RFC2, CCNB2, NUP37, TGFA, DLGAP5, CDKN1A, RMI1, PSMC6, MAPRE1, POLE, BUB1, H2BC17, PCGF2, HMGN2, SMARCAL1, MYH9, CDC27, CDKN1B, MLH1, CLASP1

Column: cc-13-1115-s01.xls-Suppl_Tab1_1-Unnamed_46
Genes (20): MAP2K1, HDAC2, UBC, PLK1, CLASP1, SOX9, CEP250, SKA2, MCM7, HMGB1, KLHDC3, HMGN3, POLQ, KRT18, CDKN3, KNL1, BUB1, NCAPD2, SPC25, P3H4

Column: cc-13-1115-s01.xls-Suppl_Tab1_1-Unnamed_47
Genes (18): POLR2H, NINL, POLE, PHB1, HMGN4, MCM4, NCAPD3, PSMC1, MAPRE1, NUSAP1, IL1A, TXNL4A, HMGA2, KIF23, TAOK2, SPC25, REC8, INHBA

Column: cc-13-1115-s01.xls-Suppl_Tab1_1-Unnamed_48
Genes (19): PSME2, MAPRE1, ILF3, E2F1, CCNB2, TEP1, ORC2, CCNA1, CDK6, SACK1D, CDIP1, NCAPG2, H1-3, PSMA4, XPC, MBTD1, CCNE2, INCENP, PRKAB1

Column: cc-13-1115-s01.xls-Suppl_Tab1_1-Unnamed_49
Genes (18): NCAPH, E2F1, DSN1, ACIN1, CDC45, DLGAP5, FANCA, MAP2K1, SACK1D, FANCG, H2BC11, JMJD6, INO80, RHEB, MBD4, SPC24, RAN, TFDP1

Column: cc-13-1115-s01.xls-Suppl_Tab1_1-Unnamed_50
Genes (19): THBS1, MIS18A, MAPRE3, CDC45, PRKAG2, KIF23, OIP5, HMG20B, DSN1, HMGN3, MCM2, ITGB3BP, CDC14B, NEK2, ING4, HMGB2, REC8, PSMB6, TINF2

Column: cc-13-1115-s01.xls-Suppl_Tab1_1-Unnamed_51
Genes (18): TRIM35, HDAC2, PSMA4, POLE2, PSMC6, MIS18A, RANGAP1, RACGAP1, LIF, XRCC4, KNL1, ATAD5, CHAF1A, CDC25A, JUND, EML4, NEK4, ARPP19

Column: cc-13-1115-s01.xls-Suppl_Tab1_1-Unnamed_52
Genes (18): NCAPH, INO80, CITED2, TIMELESS, CDKN3, XRCC3, MCM2, TP53INP1, CEP70, NEK6, RAD50, RANGAP1, NUSAP1, SGO1, KDM1A, SMARCA4, EME1, PRC1

Column: cc-13-1115-s01.xls-Suppl_Tab1_1-Unnamed_53
Genes (18): CCNB2, DDIT3, NOTCH1, PPP2R3B, KIF4A, CCNF, KMT5C, SGO1, PLK4, CYP26B1, CBX3, KNL1, CDC25A, OIP5, PSMC1, TP63, UBE2B, TP53

Column: cc-13-1115-s01.xls-Suppl_Tab1_1-Unnamed_54
Genes (16): NUP37, MAP2K1, KLHDC3, NUSAP1, ASF1B, CAMK2D, NEK4, CDC25A, BUB1, PTTG1, NUF2, CCNB1IP1, XPC, H2AZ2, ARPP19, PLK1

Column: cc-13-1115-s01.xls-Suppl_Tab1_1-Unnamed_55
Genes (17): SKP2, CDC25A, POLE4, NUMB, PRC1, ORC6, PMAIP1, NEK4, P3H4, PSME2, APPL2, DUT, SMAD6, MCM7, CLASP1, STAG1, WRNIP1

Column: cc-13-1115-s01.xls-Suppl_Tab1_1-Unnamed_56
Genes (17): EIF3E, CHAF1A, KDM3A, POLH, CENPE, STAG1, POLE2, SPC25, CCNB1, FANCI, CCNF, CDH13, DLG1, SMAD3, NUP37, UBC, MAD2L1

Column: cc-13-1115-s01.xls-Suppl_Tab1_1-Unnamed_57
Genes (16): MBD1, UHRF1, PLK1, PKMYT1, PSMA4, NUP43, POLE, CCNG1, NCAPH, CENPE, MAD2L1, INO80, FGFR3, MAPRE1, DLGAP5, NUDT1

Column: cc-13-1115-s01.xls-Suppl_Tab1_1-Unnamed_58
Genes (16): THBS1, SMARCAL1, ID4, EREG, ORC6, INO80, PPP1R15A, RPA3, OIP5, MPHOSPH6, SACK1D, MAD2L1, NUSAP1, CDK8, CCNB1, MBD4

Column: cc-13-1115-s01.xls-Suppl_Tab1_1-Unnamed_59
Genes (16): RPS27A, EGF, PKMYT1, POLD2, KNL1, E2F3, OIP5, MCM2, CENPH, DNMT3A, CCNA1, CCNF, GINS2, TP53BP1, DSN1, CCNB1

Column: cc-13-1115-s01.xls-Suppl_Tab1_1-Unnamed_60
Genes (16): PLK4, PIF1, MIS18A, SAP130, TFDP1, CENPH, RFC2, PDCD6IP, GMNN, NUSAP1, PTTG1, APLF, PSMB6, PLK1, MCM4, MPHOSPH6

Column: cc-13-1115-s01.xls-Suppl_Tab1_1-Unnamed_61
Genes (16): GINS2, MYH9, FANCL, TAOK2, CHTF18, MCM7, CCNG1, KIF20A, NDEL1, SATB2, CCNB2, XRCC2, MAD2L1, REC8, CDKN1A, PIK3CB

Column: cc-13-1115-s01.xls-Suppl_Tab1_1-Unnamed_62
Genes (14): ORC6, RPS6KB1, PLK1, MIS18A, CENPK, MAP2K1, PSMC6, FBXW7, FANCA, RANGAP1, PIM1, UBE2V2, SUMO1, PTTG1

Column: cc-13-1115-s01.xls-Suppl_Tab1_1-Unnamed_63
Genes (16): BIRC5, MKI67, NSMCE2, CCNG1, TPD52L1, CABIN1, CDKN3, PRMT7, HMOX1, FANCD2, PSMB6, PKMYT1, SMAD3, POGZ, CENPQ, CCNB1

Column: cc-13-1115-s01.xls-Suppl_Tab1_1-Unnamed_64
Genes (15): MLH1, CSNK2A2, H1-0, PSMC1, FANCD2, CENPK, UBE2B, GINS2, NUP43, DBF4, ANAPC11, KIF23, RAD54B, NDEL1, PRC1

Column: cc-13-1115-s01.xls-Suppl_Tab1_1-Unnamed_65
Genes (16): AURKB, PTTG1, RPS6KB1, PSMA4, SGO1, AKAP9, NCAPH2, CCNG1, CCNB1IP1, CENPQ, NCAPD2, FANCA, ANLN, PSMB6, MLH1, TONSL

Column: cc-13-1115-s01.xls-Suppl_Tab1_1-Unnamed_66
Genes (16): INO80, PSME2, FANCD2, CDC27, CHD3, NUP43, BIRC5, CDC25A, RPA3, RPS6KB1, RECQL4, NCAPG2, NCAPD3, SOX4, RAB11A, POLQ

Column: cc-13-1115-s01.xls-Suppl_Tab1_1-Unnamed_67
Genes (16): XPC, NEK4, OIP5, ANAPC11, RAB11FIP4, VCP, SOX9, NCAPH, INHBA, NT5M, ANLN, CDKN1A, POLE2, PBK, SKA2, POLR2H

Column: cc-13-1115-s01.xls-Suppl_Tab1_1-Unnamed_68
Genes (15): TP63, FANCG, TNFAIP1, SPHK1, ARPP19, SMARCC1, RACGAP1, ANLN, POLD2, NEK6, NCAPH2, DLGAP5, NCAPG2, AURKB, STAG1

Column: cc-13-1115-s01.xls-Suppl_Tab1_1-Unnamed_69
Genes (16): NDEL1, FBXO45, TXNL4A, RFC2, PBK, RALB, ERH, BIRC5, EME1, KLHL9, EREG, CDC14B, PRC1, DBF4, P3H4, WDR82

Column: cc-13-1115-s01.xls-Suppl_Tab1_1-Unnamed_70
Genes (16): CCNF, USP9X, THBS1, CDC27, XPC, ANAPC11, CDK6, MND1, NSD2, NEK6, SOX9, NEK2, DNM2, RAN, RINT1, INIP

Column: cc-13-1115-s01.xls-Suppl_Tab1_1-Unnamed_71
Genes (14): CENPE, RPA3, CCNE1, REST, MBD4, PLK1, NOL6, HUWE1, SGO1, TP53, KLHL9, SKA2, KNL1, MCM7

Column: cc-13-1115-s01.xls-Suppl_Tab1_1-Unnamed_72
Genes (14): USP9X, ZMAT3, NUSAP1, MCM4, SPC24, NR1H3, ORC6, RFC2, SKA2, H2AZ1, PHB1, CDC27, CUL4B, MAD2L1

Column: cc-13-1115-s01.xls-Suppl_Tab1_1-Unnamed_73
Genes (12): ERN1, USP8, NUF2, TXNL4A, MAPRE3, PKMYT1, MCM7, SPC24, CENPE, CCNB1, E2F5, SPATA18

Column: cc-13-1115-s01.xls-Suppl_Tab1_1-Unnamed_74
Genes (13): CHAF1A, MPHOSPH6, SPC25, SMARCA4, MCM4, MAD2L1, CENPH, CCNE2, EML4, NUP37, ILF3, HMGB2, MAPK6

Column: cc-13-1115-s01.xls-Suppl_Tab1_1-Unnamed_75
Genes (13): DNM2, CCNB2, GINS2, CCNE1, RPS27A, UHRF1, RAD50, CCNE2, STAG1, NUP43, CEP78, XRCC4, SETD7

Column: cc-13-1115-s01.xls-Suppl_Tab1_1-Unnamed_76
Genes (13): NCAPH, FANCA, PHF8, RAB11A, NUSAP1, RAD50, TACC1, CCNE1, NEK6, FBXW7, PPP1R15A, SMARCA4, UBE2B

Column: cc-13-1115-s01.xls-Suppl_Tab1_1-Unnamed_77
Genes (12): SPC24, INSR, FANCG, HMGB2, PSMB6, UBE2B, KIF20A, MAP2K1, NFIX, BUB1, TGFB2, OIP5

Column: cc-13-1115-s01.xls-Suppl_Tab1_1-Unnamed_78
Genes (11): CDC14B, PTTG1, CCNB1, MAPRE3, TIMELESS, NDEL1, CCNE1, RPS27A, SMAD3, ORC1, CLASP1

Column: cc-13-1115-s01.xls-Suppl_Tab1_1-Unnamed_79
Genes (10): EML4, ORC2, CENPH, TXNL4A, KIF23, BCL2L11, ACVR1, RPS6KB1, BAX, CCNG1

Column: cc-13-1115-s01.xls-Suppl_Tab1_1-Unnamed_80
Genes (11): SPC25, CGREF1, PSMA4, USP9X, RAD50, BIRC5, ORC6, CENPK, ASF1B, TAF9, RPS27A

Column: cc-13-1115-s01.xls-Suppl_Tab1_1-Unnamed_81
Genes (11): NCAPH, FANCI, WRNIP1, PPM1G, UBE2B, CEP120, ZWINT, ORC2, EXOSC5, ANAPC11, PCGF2

Column: cc-13-1115-s01.xls-Suppl_Tab1_1-Unnamed_82
Genes (10): PES1, RPS27A, TP53, PTTG1, HDAC3, TGFA, INO80, TUBA4A, SOX4, CYP26B1

Column: cc-13-1115-s01.xls-Suppl_Tab1_1-Unnamed_83
Genes (9): PIF1, KLHDC3, BUB1, AURKB, GINS1, APLF, CENPK, CDKN1A, OIP5

Column: cc-13-1115-s01.xls-Suppl_Tab1_1-Unnamed_84
Genes (10): MYH10, POLH, ARPP19, NCAPH, MAPRE1, CENPQ, IL1A, PLK1, TAF9, CLASP1

Column: cc-13-1115-s01.xls-Suppl_Tab1_1-Unnamed_85
Genes (10): NUP43, CEP250, ORC2, POGZ, SMARCAL1, CHD1, PRC1, P3H4, NUDT1, ACVR1

Column: cc-13-1115-s01.xls-Suppl_Tab1_1-Unnamed_86
Genes (10): RINT1, DNMT3A, BCL2L1, HDAC3, SPC25, CDC27, LFNG, SACK1D, POT1, CHTF18

Column: cc-13-1115-s01.xls-Suppl_Tab1_1-Unnamed_87
Genes (10): ORC2, RAD50, FANCL, E2F1, CCNF, RPA3, ANLN, NR3C1, NINL, SKA2

Column: cc-13-1115-s01.xls-Suppl_Tab1_1-Unnamed_88
Genes (10): ERN1, RAN, CDYL, XRCC2, E2F1, RBMS1, TUBA4A, POLD2, BTG3, PLK1

Column: cc-13-1115-s01.xls-Suppl_Tab1_1-Unnamed_89
Genes (9): ORC6, HSPD1, DSN1, KDM1B, RANGAP1, CDC45, NCAPG2, RFC2, GINS1

Column: cc-13-1115-s01.xls-Suppl_Tab1_1-Unnamed_90
Genes (10): TNKS, TXNL4A, CDH13, H2AC6, MIS18A, REC8, ORC2, MCM7, MAPRE1, GAS2L1

Column: cc-13-1115-s01.xls-Suppl_Tab1_1-Unnamed_91
Genes (10): PKMYT1, SGSM3, SUMO1, CDC45, XRCC2, REST, PBK, H2BC5, CEP250, ILF3

Column: cc-13-1115-s01.xls-Suppl_Tab1_1-Unnamed_92
Genes (10): ASH2L, RFC2, SACK1D, GINS1, RAD54B, H2AC11, LIF, MPHOSPH6, DNM2, RANGAP1

Column: cc-13-1115-s01.xls-Suppl_Tab1_1-Unnamed_93
Genes (10): PES1, RPA2, CCNE1, MCM2, GINS2, NINL, H2BC17, CKS2, ADRA1D, UBE2V2

Column: cc-13-1115-s01.xls-Suppl_Tab1_1-Unnamed_94
Genes (10): CENPQ, MIS18A, PPP1R15A, MCM2, SGO1, RPA3, NSMCE2, E2F1, FANCA, NEK6

Column: cc-13-1115-s01.xls-Suppl_Tab1_1-Unnamed_95
Genes (10): DSN1, PSMB6, SETD7, SPC24, CDC45, CDC25A, RAD54B, TP63, KLHL9, MYB

Column: cc-13-1115-s01.xls-Suppl_Tab1_1-Unnamed_96
Genes (9): USP9X, NEK4, TONSL, MIS18A, XPC, H1-0, MAPRE3, SGO1, NDEL1

Column: cc-13-1115-s01.xls-Suppl_Tab1_1-Unnamed_97
Genes (9): EML4, H1-3, STAG1, SKA2, RECQL4, CDC45, DBF4B, NCAPH2, CDC25A

Column: cc-13-1115-s01.xls-Suppl_Tab1_1-Unnamed_98
Genes (9): MYH9, H2BC11, VCP, FANCD2, RPS6KB1, SMARCA4, CEP70, RPS27A, DLG1

Column: cc-13-1115-s01.xls-Suppl_Tab1_1-Unnamed_99
Genes (9): HMGN3, NCAPH, PPM1D, SMARCC1, PLK4, FGFR3, MLH1, RANGAP1, FANCG

Column: cc-13-1115-s01.xls-Suppl_Tab1_1-Unnamed_100
Genes (9): HEMK1, BIRC5, EREG, CGREF1, CDC14B, FANCD2, SPC24, CENPE, HDAC2

Column: cc-13-1115-s01.xls-Suppl_Tab1_1-Unnamed_101
Genes (9): EGF, POLQ, INIP, CAMK2D, ANAPC11, MLH1, PPM1G, HDAC9, SPC25

Column: cc-13-1115-s01.xls-Suppl_Tab1_1-Unnamed_102
Genes (8): PLK4, CYP26B1, TP53, MAD2L1, STAG1, MCM2, CBX3, HUWE1

Column: cc-13-1115-s01.xls-Suppl_Tab1_1-Unnamed_103
Genes (8): SGO1, AURKB, SKP2, BUB1, MAD2L1, POLR2H, CUL4B, ING3

Column: cc-13-1115-s01.xls-Suppl_Tab1_1-Unnamed_104
Genes (8): XPC, CLASP1, SUV39H2, MYH10, CDC25A, FBXW7, RPA3, CCNB1

Column: cc-13-1115-s01.xls-Suppl_Tab1_1-Unnamed_105
Genes (8): NEK4, CDC25A, HPGD, KMT5C, P3H4, ACVR1, CENPH, POLD2

Column: cc-13-1115-s01.xls-Suppl_Tab1_1-Unnamed_106
Genes (8): MBD4, CDC27, TEP1, SPC25, STAG1, KIF20A, H2AZ2, SKP2

Column: cc-13-1115-s01.xls-Suppl_Tab1_1-Unnamed_107
Genes (8): SKA2, CCNB1, TIMELESS, PTTG1, EGF, ORC2, CEP70, RFC2

Column: cc-13-1115-s01.xls-Suppl_Tab1_1-Unnamed_108
Genes (8): POT1, UBE2B, TINF2, CCNG1, EREG, MND1, TUBA4A, ERN1

Column: cc-13-1115-s01.xls-Suppl_Tab1_1-Unnamed_109
Genes (7): TNKS, KDM7A, GINS1, CCNG1, H2AZ1, PLK4, PLK2

Column: cc-13-1115-s01.xls-Suppl_Tab1_1-Unnamed_110
Genes (8): HMGB2, EZH2, MND1, HDAC3, TONSL, MAPRE1, ESCO1, CENPK

Column: cc-13-1115-s01.xls-Suppl_Tab1_1-Unnamed_111
Genes (8): TXNL4A, CENPE, ID4, SOX4, TOX4, CEP250, NCAPG2, CASP3

Column: cc-13-1115-s01.xls-Suppl_Tab1_1-Unnamed_112
Genes (8): HMG20B, CENPH, SACK1D, ELP3, E2F3, GMNN, CAMK2D, TP53

Column: cc-13-1115-s01.xls-Suppl_Tab1_1-Unnamed_113
Genes (8): CDKN1A, NINL, GMNN, TP53BP1, MAD2L1, CHAF1A, ASH2L, XRCC4

Column: cc-13-1115-s01.xls-Suppl_Tab1_1-Unnamed_114
Genes (8): RAD50, CDKN1A, SKP2, E2F1, TP63, CHD7, PIM1, UHRF1

Column: cc-13-1115-s01.xls-Suppl_Tab1_1-Unnamed_115
Genes (7): UBE2B, CCNC, DSN1, CCNB1, PIM1, ENY2, ILF3

Column: cc-13-1115-s01.xls-Suppl_Tab1_1-Unnamed_116
Genes (8): CENPQ, CHRAC1, HDAC2, G3BP1, MIS18A, DNM2, UCHL5, CENPH

Column: cc-13-1115-s01.xls-Suppl_Tab1_1-Unnamed_117
Genes (8): CDC45, CCNE1, CITED2, RAD50, PTTG1, PHF2, TPD52L1, UHRF1

Column: cc-13-1115-s01.xls-Suppl_Tab1_1-Unnamed_118
Genes (8): UBE2B, NUP43, WDR82, PPP1R15A, MSL3, ANLN, CENPK, GAS2L1

Column: cc-13-1115-s01.xls-Suppl_Tab1_1-Unnamed_119
Genes (8): CHD1, SGSM3, SPC24, DBF4, KIF20A, JADE3, NSD2, ANLN

Column: cc-13-1115-s01.xls-Suppl_Tab1_1-Unnamed_120
Genes (8): BCORL1, RINT1, XRCC4, MAPRE3, WRNIP1, PTTG1, DBF4, MYH9

Column: cc-13-1115-s01.xls-Suppl_Tab1_1-Unnamed_121
Genes (8): ZBTB18, RPA3, AKAP9, CCNG1, BCOR, KDM1B, EML4, RANGAP1

Column: cc-13-1115-s01.xls-Suppl_Tab1_1-Unnamed_122
Genes (8): NOAZFP, H2AC6, HUWE1, RPA3, FANCD2, RPS27A, CENPK, INHBA

Column: cc-13-1115-s01.xls-Suppl_Tab1_1-Unnamed_123
Genes (8): ZWINT, CEP120, H2BC5, PHF8, RFC2, NCAPH, MLH1, INHBA

Column: cc-13-1115-s01.xls-Suppl_Tab1_1-Unnamed_124
Genes (7): MCM2, RALB, H2AC11, SMARCA1, HDAC3, POLD2, CDK6

Column: cc-13-1115-s01.xls-Suppl_Tab1_1-Unnamed_125
Genes (6): ASNS, SGO1, RFC2, CGREF1, ID4, H2BC17

Column: cc-13-1115-s01.xls-Suppl_Tab1_1-Unnamed_126
Genes (6): E2F3, CDC25A, PPM1G, KLHDC3, CDK6, MCM7

Column: cc-13-1115-s01.xls-Suppl_Tab1_1-Unnamed_127
Genes (6): MCM7, POLH, GMNN, RHEB, CYP26B1, NEK4

Column: cc-13-1115-s01.xls-Suppl_Tab1_1-Unnamed_128
Genes (6): CENPQ, NCAPG2, STAG1, BUB1, PRKAG2, CDKN1A

Column: cc-13-1115-s01.xls-Suppl_Tab1_1-Unnamed_129
Genes (6): MCM4, TNKS, CLASP1, PIM1, TPD52L1, CEP70

Column: cc-13-1115-s01.xls-Suppl_Tab1_1-Unnamed_130
Genes (5): ACVR1, EREG, TRIM35, MCM4, KLHDC3

Column: cc-13-1115-s01.xls-Suppl_Tab1_1-Unnamed_131
Genes (6): CENPQ, PLK4, E2F5, H1-3, CCNE2, SPC25

Column: cc-13-1115-s01.xls-Suppl_Tab1_1-Unnamed_132
Genes (6): TPD52L1, ORC2, H2BC11, PBK, MND1, TP53INP1

Column: cc-13-1115-s01.xls-Suppl_Tab1_1-Unnamed_133
Genes (6): NUDT1, NUP43, CCNE2, CENPE, CKS2, TUBA4A

Column: cc-13-1115-s01.xls-Suppl_Tab1_1-Unnamed_134
Genes (6): NEK6, CAMK2D, DBF4, LFNG, GINS1, CEP78

Column: cc-13-1115-s01.xls-Suppl_Tab1_1-Unnamed_135
Genes (6): NEK6, MAPRE1, NUP214, ANLN, RPA3, MAD2L1

Column: cc-13-1115-s01.xls-Suppl_Tab1_1-Unnamed_136
Genes (6): FBXW7, KLHL9, DBF4, CEP250, FANCG, POLD2

Column: cc-13-1115-s01.xls-Suppl_Tab1_1-Unnamed_137
Genes (6): SKP2, PTCH1, AKAP9, H2AZ2, USP9X, SACK1D

Column: cc-13-1115-s01.xls-Suppl_Tab1_1-Unnamed_138
Genes (6): PHF8, NINL, CCNB1, RPA3, CDC14B, RFC2

Column: cc-13-1115-s01.xls-Suppl_Tab1_1-Unnamed_139
Genes (5): CENPH, INHBA, MCM7, E2F1, PPP2R3B

Column: cc-13-1115-s01.xls-Suppl_Tab1_2-Unnamed_1
Genes (21): PRDM2, ENSA, GMEB1, CDC7, ZNF593, THRAP3, EXO1, SETDB1, NUF2, ZBTB48, AGO1, CDC42, PSMD4, SESN2, PARK7, ARHGEF10L, NASP, RPS6KA1, CEP350, USP1, MAP7D1

Column: cc-13-1115-s01.xls-Suppl_Tab1_2-Unnamed_2
Genes (28): EXO1, IFI16, GTF2B, PSMD4, CDC42, SETDB1, KLHL21, NASP, TRAF5, CAMTA1, PRDM2, PSRC1, MOV10, NEK2, PRKAA2, NFIA, CHD1L, GMEB1, CEP350, ITGB3BP, THRAP3, CDC7, RPA2, PTPRU, RNF2, SESN2, NUF2, ZNF593

Column: cc-13-1115-s01.xls-Suppl_Tab1_2-Unnamed_3
Genes (31): PARK7, CHD1L, PRDM2, CKS1B, NFYC, TUT4, CAPN2, TRNAU1AP, KIN, USP1, POGZ, RERE, ITGB3BP, NSL1, SRRM1, DISC1, CDC7, TFB2M, THRAP3, CENPL, RNF2, CCNY, PRKAA2, TIPRL, KLHL21, LMO4, PSMD4, POLR2G, RBM15, PSMA5, PTPRU

Column: cc-13-1115-s01.xls-Suppl_Tab1_2-Unnamed_4
Genes (35): ARHGEF10L, PSRC1, CAPN2, ITGB3BP, POLR2L, HIPK1, CDC7, AGO1, INCENP, PSMD4, PSMD13, STMN1, PRDM2, TRNAU1AP, DNA2, TIPRL, CDK1, EVI5, THRAP3, WAPL, NSL1, IFI16, NEK2, PRRX1, SETDB1, PBX1, TFAM, NFIA, EXO1, MEAF6, NUF2, NFYC, DIRAS3, MDM4, RPA2

Column: cc-13-1115-s01.xls-Suppl_Tab1_2-Unnamed_5
Genes (41): LSM10, NEK7, TXNIP, SWAP70, EIF3I, GLMN, MOV10, KMT5B, EXO1, INCENP, ID3, RNF2, MDM4, TGFB2, RBM15, MTF1, TIPRL, ENSA, POLR2G, CCN1, CEP164, PNRC2, ATM, POU2F1, CKS1B, ITGB3BP, ARHGEF10L, PSMA5, MED4, KDM5B, NUP107, PRRX1, NFYC, NEK2, PSMD4, RPA2, PSRC1, CHD1L, NSL1, SUV39H2, NFIA

Column: cc-13-1115-s01.xls-Suppl_Tab1_2-Unnamed_6
Genes (40): GATA3, TET1, MUTYH, NUF2, CKS1B, NUP107, CDCA5, POGZ, GTF2A2, RAG1, RPA2, SLC9A1, PSMA5, MMS19, PRRX1, NUP37, ITGB3BP, NFIA, MEN1, AGO1, POLR2L, RERE, ZNF593, ID3, CDKN1B, MOV10, KLHL21, PSRC1, LMO4, EXO1, CCN1, CDK18, PSMD4, NEK2, CDC42, NUMA1, SUV39H2, CEP170, WAC, RGS2

Column: cc-13-1115-s01.xls-Suppl_Tab1_2-Unnamed_7
Genes (40): RPA2, CEP170, POGZ, THRAP3, PNRC2, MAPKAPK2, RNF2, EXO1, RBM15, KMT5B, STMN1, NEDD1, ZEB1, CKS1B, ING4, TCF4, CENPL, SMARCD1, PSRC1, TIPRL, EVI5, CDK1, MEAF6, FOXJ3, GMEB1, MTF1, IFI16, MCMBP, LMO4, MACROH2A2, INCENP, MED4, NUP37, SKA3, LZTS2, WAC, IGHMBP2, UBE2T, MDM4, ENSA

Column: cc-13-1115-s01.xls-Suppl_Tab1_2-Unnamed_8
Genes (41): RPA2, MDM4, MEAF6, BAZ2A, PSMD13, PSRC1, PARP1, ZBTB7B, PBXIP1, BRF1, CREM, DYNLL1, MAPKAPK2, ATM, ARL3, CENPL, UTP11, PTPRU, TRDMT1, INCENP, NCAPD2, RBM15, ZNF593, CDK1, UBC, NUF2, REC8, GTF2B, MUTYH, MED16, TGFB2, POGZ, SKA3, KMT5B, ITGB3BP, CSF1, LMNA, NEK2, POU2F1, PSMA5, KNL1

Column: cc-13-1115-s01.xls-Suppl_Tab1_2-Unnamed_9
Genes (44): NFRKB, ID3, PRRX1, TRNAU1AP, RTF1, DPF2, SIRT3, KNL1, LMNA, FBH1, CENPL, NFYC, PBX1, TGFB2, KDM5B, ITGB3BP, EXO1, ZWILCH, TP53BP2, PSMC6, LSM10, JMJD1C, RNF2, ENSA, NUP107, ZSCAN20, CHD8, NCOA4, GLMP, GTF2F1, NSL1, PSMD13, RBM15, TUBA1A, PSMA5, NEK2, STK40, MUTYH, CDCA5, DGKZ, CCNY, ANXA11, SRP9, REC8

Column: cc-13-1115-s01.xls-Suppl_Tab1_2-Unnamed_10
Genes (45): ITGB3BP, SCMH1, BCCIP, POU2F1, ELK4, UBE2T, PUM1, ZWILCH, MTF1, AGO1, NCAPD2, DSTYK, H2AC25, RGS2, ARID5B, PBX1, MMS19, OGA, DGKZ, SUV39H2, PARP1, POGZ, CCND1, KDM5B, PSMA3, CDK1, RNF2, SCYL1, NSL1, PPIH, LMNA, PSRC1, GTF2A2, ZBTB17, ERCC2, NEK2, NUP37, KLHL21, CPAP, GMEB1, WAC, RAD51AP1, TP53BP1, KNL1, CELF1

Column: cc-13-1115-s01.xls-Suppl_Tab1_2-Unnamed_11
Genes (46): STMN1, H2AC25, NUP37, ELK4, SKA3, MMS19, PSRC1, THRAP3, PTPRU, GATA3, WAC, SUV39H2, NCOA6, CCND1, MIS12, PBX1, NFIA, INO80, BATF3, CDK1, TRIM11, POGZ, PARP1, ID3, LDB1, NSL1, ARHGEF11, MDM4, MAPK3, GLRX2, ZWILCH, CEP164, TUT4, NEK2, FOXJ3, ARL3, UNG, DNA2, ANAPC16, ATM, BLZF1, CREBZF, DYNC1H1, DEPDC1, KIN, PPP2R5C

Column: cc-13-1115-s01.xls-Suppl_Tab1_2-Unnamed_12
Genes (46): WAC, WAPL, SNRPE, CDK1, SKA3, RPA2, FBH1, MCMBP, SUV39H2, ALG6, OIP5, GATA3, ZFP69B, KDM5B, TP53BP1, NUP85, BATF3, ATM, NEK2, PSME2, DNA2, RFC5, TFB2M, HAUS2, TRIM33, POLR2F, PRRX1, RUNX3, PSRC1, PSMA5, HMGB1, CTR9, CDC42BPA, UBE2T, LZTS2, ATF7IP, CDK18, TAF1C, ID3, PLEKHA7, SERBP1, REC8, ZSCAN20, HINFP, MTF1, INCENP

Column: cc-13-1115-s01.xls-Suppl_Tab1_2-Unnamed_13
Genes (47): FOXJ3, SUV39H2, GLMP, CENPV, ATM, RFX5, SOX9, HINFP, CDK1, DPM3, PSMD13, TYW3, TFB2M, MACROH2A2, RPA2, PML, RECQL, LIG4, MIS12, PPP2R5C, ZNF684, RAB18, ENSA, MMS19, SCMH1, BIRC5, AGO1, NEK2, PARP1, ANAPC16, NOLC1, RNF2, C2CD3, TGFB2, REC8, NSL1, DDB1, TUBGCP4, POLR2H, WAC, ZBTB17, GATA3, LSM10, SMARCD1, CAVIN1, BCL9L, RAG1

Column: cc-13-1115-s01.xls-Suppl_Tab1_2-Unnamed_14
Genes (49): JMJD1C, CDK7, DGKZ, DDB1, PRPF19, REC8, CCNY, PSMA4, CDKN1B, MED21, TARBP2, AURKB, IFT46, LMO4, NOLC1, PSRC1, ZEB1, LIN9, H2AC25, DIRAS3, PBXIP1, CDK1, CENPV, MARK2, DLGAP5, ITGB3BP, GATA3, LZTS2, UBE2N, KNL1, NUP85, POGZ, CCND1, RUNX3, CCNB2, PPP2R2D, TUT4, MACROH2A2, SKA2, WAPL, UBTF, POLL, NFYC, PSTK, THRAP3, MDM4, EXO1, RPS6KA4, ARHGEF11

Column: cc-13-1115-s01.xls-Suppl_Tab1_2-Unnamed_15
Genes (47): GLMP, H2AC25, NUMA1, LDB1, KLHL21, AURKB, DEPDC1, LSM10, WAPL, SUFU, PTBP2, CREM, RFC5, SKA2, ATM, CENPL, DNAJC1, OGA, CDK1, PSRC1, MLH3, SMARCD1, DDB2, AEN, ZEB1, BAZ2A, CDKN1B, TAF9, CEP164, NDC80, ZFP69B, HMGB1, USP2, ARPP19, HDAC5, NFIA, JMJD1C, RPS6KA4, SUV39H2, TCF4, ZWILCH, BCCIP, KNL1, NOLC1, CCND1, ID3, ZNF281
